Paper: PMC12822344 (part 1 of 2)
Gene lists read by software from the paper's tables and supplementary files (Rummagene). Names were converted to human gene symbols, whatever the organism studied; row order is not kept.

Column: 12931_2025_3450_MOESM2_ESM.xlsx-ST2_Phase2-ST2_Significant_Genes_p-value_0_05_Identified_in_Phase_2_Cross-Sectional_Analysis_of_FEV1
Genes (675): AASS AATF ABCB1 ABCF2-H2BK1 ABHD2 ABHD5 ABLIM1 ACAP2 ACER2 ACOX1 ACSL1 ACTR8 ADAM10 ADAMTS6 ADGRA3 ADRB2 ADSS2 AFG3L2 AGAP5 AGMAT AGO4 AGPAT1 AHCTF1 AHCYL1 AHSP AK1 AK4 AK5 AKAP5 AKAP6 AKR1C3 ALAS1 ALDH1A1 ALDH6A1 ALDH9A1 ANAPC1 ANKEF1 ANKRD50 ANKUB1 ANTXR2 APLP2 APOBEC3C APOBEC3F APOBEC3G APP APPL1 AQR ARFGEF2 ARHGAP10 ARHGAP5 ARHGEF37 ARID4B ARRDC3 ASAH1 ATOSB ATP2B1 ATP6AP2 ATXN7L3B B3GALT2 B3GAT1 BACC1 BAZ1B BCAT1 BCL2L1 BCL7B BCLAF1 BLOC1S5 BMS1 BNIP2 BOD1L1 BRI3BP C11orf21 C12orf75 C14orf132 C6orf89 CAB39 CACNB1 CACUL1 CAMP CAMSAP2 CANX CARM1 CCDC170 CCDC174 CCN3 CCNDBP1 CCNT1 CCT6A CD163 CD1D CD2 CD55 CD83 CD86 CD8B CDC42EP3 CDC50A CDCA7L CEMIP2 CEP350 CEP41 CERS6 CES1 CFAP418 CHD1 CHD4 CHD6 CHST12 CHSY1 CILK1 CISH CKLF-CMTM1 CLASP2 CLCN4 CLINT1 CNKSR2 CNPPD1 CNST COA8 COG2 COPA COPB1 COPG2 COX6A1 CPD CPT2 CRAT CREM CRISPLD2 CRK CRLF3 CRNKL1 CRTC2 CSF1 CSGALNACT1 CSTB CSTF2T CTNNB1 CTR9 CXCR6 CYB5R3 CYBRD1 CYP20A1 CYP2U1 CYRIA CYSTM1 DCLRE1B DDX21 DDX24 DDX27 DEDD DENND2C DHX32 DHX57 DHX8 DHX9 DICER1 DIP2B DKC1 DLEC1 DMTN DNAH6 DNAJC17 DNAJC3 DNM1L DOCK7 DPY30 DPYD DSC1 DST DSTYK EFEMP2 EIF2S3 EIF3L EIF4B ELP2 EML5 ENOX2 EPB41L3 EPB42 EPHB4 EPM2A ERCC4 ERCC5 ERLIN2 ETF1 ETS1 ETV3 EXOC8 EXPH5 EZH2 FAF2 FAM117A FAM168B FAM169A FAM219B FAT4 FBXO21 FBXO33 FBXW11 FBXW2 FCGR3B FDXACB1 FFAR2 FGD4 FH FHIP1A FLT3 FUT4 GABARAP GABARAPL1 GATA1 GDPD5 GEMIN5 GFI1 GHRL GIGYF2 GIMAP8 GINM1 GLRX GNE GNS GOLGB1 GOLIM4 GPD1L GPR15 GPR55 GPRASP1 GRK3 GSK3A GSTCD GSTK1 GTF2IRD2B GZF1 GZMH H2AZ2 H2BC7 HADHB HAL HBM HDGFL3 HEATR5B HECTD1 HECTD3 HIF1A HLA-DOA HLTF HMBS HNRNPK HNRNPM HNRNPR HNRNPU HOOK1 HSD17B12 HSPA9 HTRA2 HYAL3 IAH1 IARS1 IARS2 IFNAR1 IFRD1 IKBIP IL10RB IL15RA IL18R1 IL2RG IL32 IL6R INIP IPO5 IPO7 IRAG1 ITCH ITGA6 ITPR1 ITPRIPL1 IWS1 JADE1 JAK1 JAKMIP1 JOSD1 KBTBD11 KBTBD2 KCNA3 KCTD21 KDM1A KDM5A KDSR KIAA0232 KIAA1671 KIF13A KIF5C KIZ KLHL11 KLHL15 KLHL24 KLHL6 KXD1 KYNU L3MBTL3 LAMP2 LARS1 LBR LCN2 LDLR LEPROT LGALS3 LILRA6 LIPN LMO2 LONP2 LOXHD1 LPGAT1 LRP6 LRPPRC LRRC37B LTAP1 LUC7L2 MAN1A1 MAP3K1 MAP3K2 MAP3K4 MAP7D3 MAPRE1 MCL1 MCM3 MCM6 MCMBP MCOLN2 MED20 MED6 MEF2C MEST METTL21A MFSD2B MICB MIPEP MPZL3 MRPL10 MRPL34 MSR1 MTMR1 MYBL2 MYL4 MYL6 MYLIP MYO1D NAA15 NAMPT NAP1L2 NBR1 NCAPH NFIX NFXL1 NIN NIPA2 NME6 NOAZFP NOD2 NOM1 NPRL2 NR3C1 NRIP1 NSUN2 NUCKS1 NUGGC NUP133 NUP50 NUP93 NUP98 OPA1 OR2W3 OSBP OSBPL9 OST4 OXNAD1 P2RY10 PA2G4 PAIP2B PAPOLG PAPSS2 PARP1 PARP3 PATL2 PBRM1 PCGF1 PCYOX1 PDE4D PDK2 PDZD8 PECR PEDS1 PELI2 PELO PHF20 PI3 PIK3R1 PIK3R4 PIM1 PITPNC1 PJA1 PLA2G15 PLEKHA2 PLEKHB2 PLEKHG2 PLXDC2 PMS2 PNP POGK POLD3 POLL POLR1B POLR1E POLR2B POLR2H POLR2J2 POLR3B PPP2CB PPP4R3A PRKAR1A PRKAR2A PRKD3 PRKDC PRPF4 PRR11 PRR13 PRSS53 PRXL2A PSEN1 PTDSS1 PTDSS2 PTGER2 PTPN13 PTPRA PTTG1 PXK PYROXD2 QRSL1 QTRT2 RAB11FIP1 RAB3GAP1 RAD23A RAD54B RALGPS2 RANBP2 RAPGEF6 RASGRF2 RASSF2 RBBP7 RBM27 RCN1 RCSD1 RGS2 RHOF RILP RIOK1 RLIM RNASEH1 RNF121 RNF130 RNF141 RNF149 RNF167 RNF20 RORC RRM2B RRN3 RUBCNL RUNDC3A S100A6 S100P SAMD12 SAP30L SART3 SAV1 SCMH1 SCML1 SCRN1 SDR42E1 SELENBP1 SENP2 SEPHS1 SERPINB8 SERTAD3 SESN1 SETD7 SETX SF3A3 SFMBT1 SH3BGRL3 SIAH1 SLC14A1 SLC22A15 SLC25A15 SLC25A17 SLC2A1 SLC2A3 SLC30A5 SLC31A1 SLC37A2 SLC38A1 SLC39A9 SLC43A1 SLC4A1 SLC4A10 SLC4A1AP SLC6A9 SLPI SLTM SMAD1 SMARCA5 SMU1 SNIP1 SNRK SNURF SNX18 SNX20 SNX30 SNX9 SOAT1 SORL1 SPAG9 SPART SPIN1 SPRYD4 SPTBN1 SRD5A3 SSBP2 ST6GALNAC6 STAG1 STARD10 STK17B STK4 SWAP70 SYAP1 TADA3 TAF10 TAPT1 TBC1D30 TBC1D9 TCAF1 TCF4 TCP1 TFR2 THNSL1 THRAP3 THUMPD1 TIGD2 TIPARP TLR4 TMBIM6 TMCC2 TMCC3 TMEM11 TMEM116 TMEM138 TMEM248 TMEM260 TMEM41A TMEM70 TMX4 TNF TNFSF12 TNPO3 TNS1 TOP2B TOR1A TP53BP1 TPK1 TPR TPST2 TRAF5 TRAPPC8 TRIP11 TRMO TSPAN3 TSR1 TTC16 TTC3 TTC7B TTC8 TUSC2 TVP23C-CDRT4 TXK TXLNG TXN2 UBR7 UBXN10 UFD1 UNC5CL URM1 USP21 USP40 USP49 UTP20 VCP VDAC2 VHL VMA12 VPS33A VPS35 VPS41 VPS4B VSIG10 VWDE WAPL WDR11 WDR3 WDR36 WDR82 WSB2 WWC2 XPC XRCC6 XRN2 YME1L1 YTHDC1 YTHDF2 YWHAB YY1AP1 ZBTB10 ZBTB11 ZBTB16 ZBTB18 ZBTB21 ZBTB22 ZC3H14 ZFAND2A ZFP28 ZFP36 ZFYVE28 ZFYVE9 ZIK1 ZKSCAN2 ZNF10 ZNF101 ZNF106 ZNF18 ZNF197 ZNF208 ZNF217 ZNF223 ZNF256 ZNF285 ZNF30 ZNF304 ZNF329 ZNF346 ZNF35 ZNF417 ZNF441 ZNF442 ZNF502 ZNF518B ZNF543 ZNF549 ZNF551 ZNF568 ZNF572 ZNF587B ZNF626 ZNF697 ZNF71 ZNF711 ZNF713 ZNF740 ZNF772 ZNF773 ZNF793 ZNF813 ZNF844 ZNHIT6 ZW10 ZYG11B

Column: 12931_2025_3450_MOESM2_ESM.xlsx-ST2_Phase2-Unnamed_1
Genes (675): AASS AATF ABCB1 ABHD2 ABHD5 ABLIM1 ACAP2 ACER2 ACOX1 ACSL1 ACTR8 ADAM10 ADAMTS6 ADGRA3 ADRB2 ADSS2 AFG3L2 AGAP5 AGMAT AGO4 AGPAT1 AHCTF1 AHCYL1 AHSP AK1 AK4 AK5 AKAP5 AKAP6 AKR1C3 ALAS1 ALDH1A1 ALDH6A1 ALDH9A1 ANAPC1 ANKEF1 ANKRD50 ANKUB1 ANTXR2 APLP2 APOBEC3C APOBEC3F APOBEC3G APP APPL1 AQR ARFGEF2 ARHGAP10 ARHGAP5 ARHGEF37 ARID4B ARRDC3 ASAH1 ATOSB ATP2B1 ATP6AP2 ATXN7L3B B3GALT2 B3GAT1 BACC1 BAZ1B BCAT1 BCL2L1 BCL7B BCLAF1 BLOC1S5 BMS1 BNIP2 BOD1L1 BRI3BP C11orf21 C12orf75 C14orf132 C6orf89 CAB39 CACNB1 CACUL1 CAMP CAMSAP2 CANX CARM1 CCDC170 CCDC174 CCNDBP1 CCNT1 CCT6A CD163 CD1D CD2 CD55 CD83 CD86 CD8B CDC42EP3 CDC50A CDCA7L CEMIP2 CEP350 CEP41 CERS6 CES1 CFAP418 CHD1 CHD4 CHD6 CHST12 CHSY1 CILK1 CISH CKLF-CMTM1 CLASP2 CLCN4 CLINT1 CNKSR2 CNPPD1 CNST COA8 COG2 COPA COPB1 COPG2 COX6A1 CPD CPT2 CRAT CREM CRISPLD2 CRK CRLF3 CRNKL1 CRTC2 CSF1 CSGALNACT1 CSTB CSTF2T CTNNB1 CTR9 CXCR6 CYB5R3 CYBRD1 CYP20A1 CYP2U1 CYRIA CYSTM1 DCLRE1B DDX21 DDX24 DDX27 DEDD DENND2C DHX32 DHX57 DHX8 DHX9 DICER1 DIP2B DKC1 DLEC1 DMTN DNAH6 DNAJC17 DNAJC3 DNM1L DOCK7 DPY30 DPYD DSC1 DST DSTYK EFEMP2 EIF2S3 EIF3L EIF4B ELP2 EML5 ENOX2 EPB41L3 EPB42 EPHB4 EPM2A ERCC4 ERCC5 ERLIN2 ETF1 ETS1 ETV3 EXOC8 EXPH5 EZH2 FAF2 FAM117A FAM168B FAM169A FAM219B FAT4 FBXO21 FBXO33 FBXW11 FBXW2 FCGR3B FDXACB1 FFAR2 FGD4 FH FHIP1A FLT3 FMC1-LUC7L2 FUT4 GABARAP GABARAPL1 GATA1 GDPD5 GEMIN5 GFI1 GHRL GIGYF2 GIMAP8 GINM1 GLRX GNE GNS GOLGB1 GOLIM4 GPD1L GPR15 GPR55 GPRASP1 GRK3 GSK3A GSTCD GSTK1 GTF2IRD2B GZF1 GZMH H2AZ2 HADHB HAL HBM HDGFL3 HEATR5B HECTD1 HECTD3 HIF1A HLA-DOA HLTF HMBS HNRNPK HNRNPM HNRNPR HNRNPU HOOK1 HSD17B12 HSPA9 HTRA2 HYAL3 IAH1 IARS1 IARS2 IFNAR1 IFRD1 IKBIP IL10RB IL15RA IL18R1 IL2RG IL32 IL6R INIP IPO5 IPO7 IRAG1 ITCH ITGA6 ITPR1 ITPRIPL1 IWS1 JADE1 JAK1 JAKMIP1 JOSD1 KBTBD11 KBTBD2 KCNA3 KCTD21 KDM1A KDM5A KDSR KIAA0232 KIAA1671 KIF13A KIF5C KIZ KLHL11 KLHL15 KLHL24 KLHL6 KXD1 KYNU L3MBTL3 LAMP2 LARS1 LBR LCN2 LDLR LEPROT LGALS3 LILRA6 LIPN LMO2 LONP2 LOXHD1 LPGAT1 LRP6 LRPPRC LRRC37B LTAP1 MAN1A1 MAP3K1 MAP3K2 MAP3K4 MAP7D3 MAPRE1 MCL1 MCM3 MCM6 MCMBP MCOLN2 MED20 MED6 MEF2C MEST METTL21A MFSD2B MICB MIPEP MPZL3 MRPL10 MRPL34 MSR1 MTMR1 MYBL2 MYL4 MYL6 MYLIP MYO1D NAA15 NAMPT NAP1L2 NBR1 NCAPH NFIX NFXL1 NIN NIPA2 NME6 NOAZFP NOD2 NOM1 NPRL2 NR3C1 NRIP1 NSUN2 NUCKS1 NUGGC NUP133 NUP50 NUP93 NUP98 OPA1 OR2W3 OSBP OSBPL9 OST4 OXNAD1 P2RY10 PA2G4 PAIP2B PAPOLG PAPSS2 PARP1 PARP3 PATL2 PBRM1 PCGF1 PCYOX1 PDE4D PDK2 PDZD8 PECR PEDS1 PELI2 PELO PHF20 PI3 PIK3R1 PIK3R4 PIM1 PITPNC1 PJA1 PLA2G15 PLEKHA2 PLEKHB2 PLEKHG2 PLXDC2 PMS2 PNP POGK POLD3 POLL POLR1B POLR1E POLR2B POLR2H POLR2J2 POLR3B PPP2CB PPP4R3A PRKAR1A PRKAR2A PRKD3 PRKDC PRPF4 PRR11 PRR13 PRSS53 PRXL2A PSEN1 PTDSS1 PTDSS2 PTGER2 PTPN13 PTPRA PTTG1 PXK PYROXD2 QRSL1 QTRT2 RAB11FIP1 RAB3GAP1 RAD23A RAD54B RALGPS2 RANBP2 RAPGEF6 RASGRF2 RASSF2 RBBP7 RBM27 RCN1 RCSD1 RGS2 RHOF RILP RIOK1 RLIM RNASEH1 RNF121 RNF130 RNF141 RNF149 RNF167 RNF20 RORC RRM2B RRN3 RUBCNL RUNDC3A S100A6 S100P SAMD12 SAP30L SART3 SAV1 SCMH1 SCML1 SCNM1 SCRN1 SDR42E1 SELENBP1 SENP2 SEPHS1 SERPINB8 SERTAD3 SESN1 SETD7 SETX SF3A3 SFMBT1 SH3BGRL3 SIAH1 SLC14A1 SLC22A15 SLC25A15 SLC25A17 SLC2A1 SLC2A3 SLC30A5 SLC31A1 SLC35E2B SLC37A2 SLC38A1 SLC39A9 SLC43A1 SLC4A1 SLC4A10 SLC4A1AP SLC6A9 SLPI SLTM SMAD1 SMARCA5 SMU1 SNIP1 SNRK SNURF SNX18 SNX20 SNX30 SNX9 SOAT1 SOD2 SORL1 SPAG9 SPART SPIN1 SPRYD4 SPTBN1 SRD5A3 SSBP2 ST6GALNAC6 STAG1 STARD10 STK17B STK4 SWAP70 SYAP1 TADA3 TAF10 TAPT1 TBC1D30 TBC1D9 TCAF1 TCF4 TCP1 TFR2 THNSL1 THRAP3 THUMPD1 TIGD2 TIPARP TLR4 TMBIM6 TMCC2 TMCC3 TMEM11 TMEM116 TMEM138 TMEM248 TMEM260 TMEM41A TMEM70 TMX4 TNF TNFSF12 TNPO3 TNS1 TOP2B TOR1A TP53BP1 TPK1 TPR TPST2 TRAF5 TRAPPC8 TRIP11 TRMO TSPAN3 TSR1 TTC16 TTC3 TTC7B TTC8 TUSC2 TVP23C-CDRT4 TXK TXLNG TXN2 UBR7 UBXN10 UFD1 UNC5CL URM1 USP21 USP40 USP49 UTP20 VCP VDAC2 VHL VMA12 VPS33A VPS35 VPS41 VPS4B VSIG10 VWDE WAPL WDR11 WDR3 WDR36 WDR82 WSB2 WWC2 XPC XRCC6 XRN2 YME1L1 YTHDC1 YTHDF2 YWHAB YY1AP1 ZBTB10 ZBTB11 ZBTB16 ZBTB18 ZBTB21 ZBTB22 ZC3H14 ZFAND2A ZFP28 ZFP36 ZFYVE28 ZFYVE9 ZIK1 ZKSCAN2 ZNF10 ZNF101 ZNF106 ZNF18 ZNF197 ZNF208 ZNF217 ZNF223 ZNF256 ZNF285 ZNF30 ZNF304 ZNF329 ZNF346 ZNF35 ZNF417 ZNF441 ZNF442 ZNF502 ZNF518B ZNF543 ZNF549 ZNF551 ZNF568 ZNF572 ZNF587B ZNF626 ZNF697 ZNF71 ZNF711 ZNF713 ZNF740 ZNF772 ZNF773 ZNF793 ZNF813 ZNF844 ZNHIT6 ZW10 ZYG11B

Column: 12931_2025_3450_MOESM2_ESM.xlsx-ST3_Phase3-ST3_Significant_Genes_p-value_0_05_Identified_in_Phase_3_Cross-Sectional_Analysis_of_FEV1
Genes (196): AAAS ABCA1 ACOT9 ADPRS ANKLE2 APOL6 APOO ASL ATP1B3 BCAT1 BCORL1 BST2 BUD13 C14orf132 C1orf162 CASTOR1 CCNJ CDK17 CEP89 CHRAC1 CKAP2 CMC4 CMPK2 CMTR1 CPEB2 CRTC1 DALRD3 DDX55 DERA DMAP1 DPY19L1 DPY30 DRAP1 DSTN DUSP11 EFR3A ELF1 EMP3 ENKUR EPSTI1 EXOSC6 FAM149B1 FAM227B FAM24B FANCA FBXL15 FH FIBP FLYWCH1 FMN1 FPGT-TNNI3K GCNT1 GCOM1 GGT7 GPKOW GPLD1 GUCY1A1 H2BC17 H2BC9 HDHD3 HERC5 HERC6 HERPUD2 HGF HLA-DPB1 HLA-DRB1 HLA-F HMOX1 HMOX2 ID2 IFI16 IFI30 IFI44 IFI6 IFIT5 IFITM1 IFT140 IGF2BP3 IPPK ISG15 KCNN4 LACTB2 LAMTOR2 LAP3 LILRA5 LILRB4 LIMS1 LMLN LY6E LYRM9 MANBAL MAP1S MAPRE2 MARK4 MED18 MEIS1 MFAP1 MIEF2 MKI67 MMUT MR1 MS4A7 MT2A MTCH2 MYLIP NCOR2 NEDD4 NPC2 NUB1 NUDT6 OAS1 OASL OLIG1 OPN3 P2RY1 PAM16 PDP1 PGRMC1 PLGRKT PLPP1 PLSCR1 PMF1 PRMT5 PSME1 PSME3IP1 PSMG2 PUS7 RABEPK RABL2A RELB RGMB RRP1 RSAD2 RTL10 SAMD1 SAMD9L SCMH1 SCRIB SERGEF SHISA5 SLC22A16 SLC37A4 SLC39A14 SLC71A2 SMAD1 SMG9 SNX12 SPATA20 SPATS2L SRBD1 SRGAP2C STAT2 SUOX TAF1B TAF4 TAF6L TAS2R43 TCEAL3 TCOF1 THAP3 TIGD5 TMEM50A TOMM34 TOR1A TOR1B TRIM26 TRIM5 TSHZ2 TSTD1 TUBA1C TYW1B UBE2L3 UBE2L6 USP18 USP25 VANGL1 VMA12 VWA5A WARS1 XAF1 XXYLT1 YWHAZ ZC3HAV1 ZCCHC2 ZNF100 ZNF132 ZNF280C ZNF282 ZNF443 ZNF530 ZNF584 ZNF599 ZNF707 ZNF713 ZNF839 ZSCAN32

Column: 12931_2025_3450_MOESM2_ESM.xlsx-ST3_Phase3-Unnamed_1
Genes (197): AAAS ABCA1 ACOT9 ADPRS ANKLE2 APOL6 APOO ASL ATP1B3 BCAT1 BCORL1 BST2 BUD13 C14orf132 C1orf162 CASTOR1 CCNJ CDK17 CEP89 CHRAC1 CKAP2 CMC4 CMPK2 CMTR1 CPEB2 CRTC1 DALRD3 DDX55 DERA DMAP1 DPY19L1 DPY30 DRAP1 DSTN DUSP11 EFR3A ELF1 EMP3 ENKUR EPSTI1 EXOSC6 FAM149B1 FAM227B FAM24B FANCA FBXL15 FH FIBP FLYWCH1 FMN1 FPGT-TNNI3K GCNT1 GCOM1 GGT7 GPKOW GPLD1 GUCY1A1 H2BC17 H2BC9 HDHD3 HERC5 HERC6 HERPUD2 HFE HGF HLA-DPB1 HLA-DRB1 HLA-F HMOX1 HMOX2 ID2 IFI16 IFI30 IFI44 IFI6 IFIT5 IFITM1 IFT140 IGF2BP3 IPPK ISG15 KCNN4 LACTB2 LAMTOR2 LAP3 LILRA5 LILRB4 LIMS1 LMLN LY6E LYRM9 MANBAL MAP1S MAPRE2 MARK4 MED18 MEIS1 MFAP1 MIEF2 MKI67 MMUT MR1 MS4A7 MT2A MTCH2 MYLIP NCOR2 NEDD4 NPC2 NUB1 NUDT6 OAS1 OASL OLIG1 OPN3 P2RY1 PAM16 PDP1 PGRMC1 PLGRKT PLPP1 PLSCR1 PMF1 PRMT5 PSME1 PSME3IP1 PSMG2 PUS7 RABEPK RABL2A RELB RGMB RRP1 RSAD2 RTL10 SAMD1 SAMD9L SCMH1 SCRIB SERGEF SHISA5 SLC22A16 SLC37A4 SLC39A14 SLC71A2 SMAD1 SMG9 SNX12 SPATA20 SPATS2L SRBD1 SRGAP2C STAT2 SUOX TAF1B TAF4 TAF6L TAS2R43 TCEAL3 TCOF1 THAP3 TIGD5 TMEM50A TOMM34 TOR1A TOR1B TRIM26 TRIM5 TSHZ2 TSTD1 TUBA1C TYW1B UBE2L3 UBE2L6 USP18 USP25 VANGL1 VMA12 VWA5A WARS1 XAF1 XXYLT1 YWHAZ ZC3HAV1 ZCCHC2 ZNF100 ZNF132 ZNF280C ZNF282 ZNF443 ZNF530 ZNF584 ZNF599 ZNF707 ZNF713 ZNF839 ZSCAN32

Column: 12931_2025_3450_MOESM2_ESM.xlsx-ST4_FEV1Change-ST4_Significant_Genes_p-value_0_05_Identified_in_FEV1_Chnage_Analysis
Genes (144): ABCG2 ADIPOR1 AHCY AIM2 ALAS2 ANKRD22 APOL1 ATE1 B3GNT5 B4GALT6 BCAS4 BNC2 C9orf40 C9orf78 CCDC86 CCN3 CCNY CD8A CD8B CDKL1 CHI3L1 COLQ CORO2A CTBP2 DCAF12 DNAJC18 DNAJC30 DSEL DXO ENKUR ERGIC3 ERV3-1 ETV7 FAM20B FCGR2B FECH FHL2 FNBP1L FOCAD FOXO3 FZD5 GABRR2 GBA1 GID4 GPLD1 GPR15 GPR55 H1-0 HERPUD1 HINT2 HIPK1 HLA-DRB5 HMGCL ICA1L IFNLR1 IFT46 ING2 KLHDC8B KRT1 LEPR LRRC23 LRRN3 LY9 MAGI3 MAPK1 MBNL3 MDP1 MFAP3L MFSD11 MICOS10 MIMS2 MKRN1 MMD MRPS7 MT1X MXI1 MZB1 NCOA4 NIPAL2 NTPCR NUDT4 OAF PALLD PBX1 PDCD2L PDGFC PEX19 PIP4K2A PKP4 PPM1A PPM1D PRX PRXL2A PTPN13 RAB11FIP5 RAB27B RABIF RHOH RIMBP3 RIOK3 RMND5A RNF11 RNF114 RP9 RPA1 S100P SERPINB2 SERPINB6 SIAH2 SLC25A14 SPAG1 STAU1 STOM TAL1 TAOK3 TCF7L2 TCP11L2 TIAM2 TIMM10 TMEM9 TNFSF4 TOMM34 TPK1 TRAPPC2B TRIM68 TSPAN31 TXNRD1 UBE2F UBE2H UBQLN1 UST VCF2 VEGFA WWC2 WWOX XK XPR1 YBX3 YOD1 ZNF707 ZRANB1 ZSCAN20 ZSCAN22 ZSWIM3

Column: 12931_2025_3450_MOESM2_ESM.xlsx-ST4_FEV1Change-Unnamed_1
Genes (143): ABCG2 ADIPOR1 AHCY AIM2 ALAS2 ANKRD22 APOL1 ATE1 B3GNT5 B4GALT6 BCAS4 BNC2 C9orf40 C9orf78 CCDC86 CCNY CD8A CD8B CDKL1 CHI3L1 COLQ CORO2A CTBP2 DCAF12 DNAJC18 DNAJC30 DSEL DXO ENKUR ERGIC3 ERV3-1 ETV7 FAM20B FCGR2B FECH FHL2 FNBP1L FOCAD FOXO3 FZD5 GABRR2 GBA1 GID4 GPLD1 GPR15 GPR55 H1-0 HERPUD1 HINT2 HIPK1 HLA-DRB5 HMGCL ICA1L IFNLR1 IFT46 ING2 KLHDC8B KRT1 LEPR LRRC23 LRRN3 LY9 MAGI3 MAPK1 MBNL3 MDP1 MFAP3L MFSD11 MICOS10 MIMS2 MKRN1 MMD MRPS7 MT1X MXI1 MZB1 NCOA4 NIPAL2 NTPCR NUDT4 OAF PALLD PBX1 PDCD2L PDGFC PEX19 PIP4K2A PKP4 PPM1A PPM1D PRX PRXL2A PTPN13 RAB11FIP5 RAB27B RABIF RHOH RIMBP3 RIOK3 RMND5A RNF11 RNF114 RP9 RPA1 S100P SERPINB2 SERPINB6 SIAH2 SLC25A14 SPAG1 STAU1 STOM TAL1 TAOK3 TCF7L2 TCP11L2 TIAM2 TIMM10 TMEM9 TNFSF4 TOMM34 TPK1 TRAPPC2B TRIM68 TSPAN31 TXNRD1 UBE2F UBE2H UBQLN1 UST VCF2 VEGFA WWC2 WWOX XK XPR1 YBX3 YOD1 ZNF707 ZRANB1 ZSCAN20 ZSCAN22 ZSWIM3

Column: 12931_2025_3450_MOESM2_ESM.xlsx-ST5_Longitudinal-ST5_Significant_Genes_p-value_0_05_Identified_in_Longitudinal_Analysis_of_FEV1
Genes (443): ABCC4 ABCC5 ABCG1 ABCG2 ABHD5 ACOX1 ACP1 ACSL6 ADAM19 ADD2 ADGRA3 ADGRE3 AGK AGMAT AHSP AIDA AKR1E2 ALAS2 ALDH5A1 ALG9 ALOX5AP ANKRD50 ANP32B ANTXR2 AOC2 APAF1 APLF AQP1 ARAP3 ARHGAP19 ARHGEF37 ARHGEF9 ARL8A ATF7IP2 ATP6V1B2 AXIN2 BBS2 BCL2L13 BLVRB BNIP3L BOD1L1 BPGM BPHL BTF3 BTG3 C12orf42 C2orf42 C3orf62 C4A CA1 CACNB4 CARD9 CCDC15 CCDC32 CCDC93 CCL28 CCN3 CCR3 CCSER1 CD163 CD180 CD274 CD38 CD93 CDH1 CDK5R1 CDK6 CDKL1 CEACAM4 CENATAC CES4A CISD2 CLEC4E CLIC2 CLTCL1 CNKSR2 CPED1 CR1L CRISPLD2 CRY1 CSGALNACT2 CTNNAL1 CTNNBIP1 CYB5A CYP4F3 CYRIA DAPK2 DCAF12 DCAF16 DDI2 DGKG DHX33 DICER1 DMAC2L DNAJA4 DNAJB2 DNAJB6 DNAJC16 DNAJC18 DNAJC6 DOK1 DPM2 DSTYK DTX4 DYNC2I1 ECHDC3 EIF1 EIF2AK1 EIF2D EMC3 ENO3 EPB41L4A EPB42 EPHB4 EPN2 ERG28 ERGIC1 ETV3 F11R FAF1 FAM168B FAM217B FARSB FAXDC2 FBXO7 FCRL1 FECH FHIP1A FKBP5 FKBP9 FLACC1 FLT3 FMN1 FMO5 FPR1 FRRS1 FUNDC2 FXN GALNT6 GALNT7 GART GAS2L3 GCLC GEMIN8 GFUS GLRX5 GMPR GOLGA7B GOLM1 GOLPH3L GPAT3 GPR146 GRAMD1C GVQW3 GYPA GYPB GYPE H1-0 H4C3 HAGH HAL HEBP2 HECA HEPACAM2 HIP1 HLA-DOB HLX HMBS HPS4 HSPA6 HUS1 IFIT1B IFT52 IKBIP IL16 IL18R1 IL1R2 IL33R IMMP1L IMMP2L INPP5A INSR IRF2BP2 IRS2 ISCA1 ITGA5 ITLN1 JDP2 KCNE1 KCNH8 KEL KIF27 KLHL8 KMO KPNA2 KRT1 KRT23 LGALS3 LIAS LILRA2 LILRB4 LIPT2 LOC124903372 LSM12 MAP3K3 MAP4K5 MARCHF3 MBNL3 MCCC2 MCF2L2 MDM2 MGAM MIMS2 MMAA MMP9 MPEG1 MPZL1 MRPS27 MRRF MSTO1 MTA3 MTARC1 MTFR1L MTRES1 MTRFR MXI1 MYL4 MYO19 MYO5A NAAA NANP NAP1L4 NDST1 NDUFA7 NDUFB9 NDUFV3 NELFCD NFIX NLRP12 NMNAT1 NOM1 NPIPA6 NTAN1 NUP50 OPTN OSBPL2 PA2G4 PACSIN2 PADI4 PAICS PAK1 PBX1 PCBD1 PCDH9 PCED1B PDK2 PEDS1 PFKFB2 PFKFB4 PHF20 PHLPP2 PIGU PIM1 PIP4K2A PISD PITHD1 PLAC8 PLCG2 PLEK2 PLPP5 PLXNA2 PNP POLG2 POLR1C POLR1D POLR3A PPIH PPME1 PPP2CB PPP3CC PRKX PRR5L PTPRK QSOX1 RAB2B RAD21 RAD51C RAD51D RAD52 RAF1 RBX1 RCCD1 RCL1 RELL1 RFLNB RFT1 RGCC RGS10 RHBDD1 RHOB RNASE6 RPAIN RPGRIP1 RPIA RUBCNL RUNX2 SAP30L SCN3A SEC14L4 SELENBP1 SEPTIN5 SEPTIN6 SERGEF SERPINB2 SERTAD2 SETD6 SGSM1 SHISAL2A SIAH2 SKAP2 SLAMF1 SLAMF7 SLC14A1 SLC18B1 SLC22A15 SLC25A37 SLC25A38 SLC25A51 SLC2A11 SLC2A9 SLC35A2 SLC4A1 SLC6A9 SLFN12L SMIM24 SNCA SNRPA1 SNX22 SNX3 SNX30 SOCS2 SOX6 SPEF2 SPTLC2 SRPK2 SRSF8 ST13 ST3GAL5 STAG1 STIL STOM STRADB STRBP STX6 SULF2 SULT1A1 SUSD4 SYTL3 TACC1 TAF4B TAL1 TANGO6 TBC1D1 TBC1D22B TEC TESPA1 TFDP2 TFRC TGM2 TLCD4 TM9SF2 TMCC3 TMEM138 TMEM273 TMEM42 TMEM62 TNS1 TOMM6 TPGS2 TPST1 TRAF5 TRIM10 TRIM58 TRMT10B TRMT2B TSC22D3 TSPAN13 TSPAN5 TUBB2A TUBD1 TUBGCP5 TXNDC11 TXNIP UBAP2 UBB UBE2F UBIAD1 UNC119B UROS USE1 USP10 USP12 USP3 USP42 USP48 UST UTP4 VCF2 VNN1 VTI1B WSB2 XCL2 XK YBX1 YBX3 ZBTB16 ZBTB18 ZBTB34 ZDHHC23 ZFAND4 ZFYVE28 ZKSCAN7 ZNF154 ZNF257 ZNF304 ZNF365 ZNF394 ZNF442 ZNF528 ZNF544 ZNF562 ZNF57 ZNF573 ZNF577 ZNF608 ZNF665 ZNF69 ZNF77 ZNF773 ZNF793 ZNF814 ZNF841 ZNF880

Column: 12931_2025_3450_MOESM2_ESM.xlsx-ST5_Longitudinal-Unnamed_1
Genes (440): ABCC4 ABCC5 ABCG1 ABCG2 ABHD5 ACOX1 ACP1 ACSL6 ADAM19 ADD2 ADGRA3 ADGRE3 AGK AGMAT AHSP AIDA AKR1E2 ALAS2 ALDH5A1 ALG9 ALOX5AP ANKRD50 ANP32B ANTXR2 AOC2 APAF1 APLF AQP1 ARAP3 ARHGAP19 ARHGEF37 ARHGEF9 ARL8A ATF7IP2 ATP6V1B2 AXIN2 BBS2 BCL2L13 BLVRB BNIP3L BOD1L1 BPGM BPHL BTF3 BTG3 C12orf42 C2orf42 C3orf62 C4A CA1 CACNB4 CARD9 CCDC15 CCDC32 CCDC93 CCL28 CCR3 CCSER1 CD163 CD180 CD274 CD38 CD93 CDH1 CDK5R1 CDK6 CDKL1 CEACAM4 CENATAC CES4A CISD2 CLEC4E CLIC2 CLTCL1 CNKSR2 CPED1 CR1L CRISPLD2 CRY1 CSGALNACT2 CTNNAL1 CTNNBIP1 CYB5A CYP4F3 CYRIA DAPK2 DCAF12 DCAF16 DDI2 DGKG DHX33 DICER1 DMAC2L DNAJA4 DNAJB2 DNAJB6 DNAJC16 DNAJC18 DNAJC6 DOK1 DPM2 DSTYK DTX4 DYNC2I1 ECHDC3 EIF1 EIF2AK1 EIF2D EMC3 ENO3 EPB41L4A EPB42 EPHB4 EPN2 ERG28 ERGIC1 ETV3 F11R FAF1 FAM168B FAM217B FARSB FAXDC2 FBXO7 FCRL1 FECH FHIP1A FKBP5 FKBP9 FLACC1 FLT3 FMN1 FMO5 FPR1 FRRS1 FUNDC2 FXN GALNT6 GALNT7 GART GAS2L3 GCLC GEMIN8 GFUS GLRX5 GMPR GOLGA7B GOLM1 GOLPH3L GPR146 GRAMD1C GYPA GYPB GYPE H1-0 H4C3 HAGH HAL HEBP2 HECA HEPACAM2 HIP1 HLA-DOB HLX HMBS HPS4 HSPA6 HUS1 IFIT1B IFT52 IKBIP IL16 IL18R1 IL1R2 IL33R IMMP1L IMMP2L INPP5A INSR IRF2BP2 IRS2 ISCA1 ITGA5 ITLN1 JDP2 KCNE1 KCNH8 KEL KIF27 KLHL8 KMO KPNA2 KRT1 KRT23 LGALS3 LIAS LILRA2 LILRB4 LIPT2 LSM12 MAP3K3 MAP4K5 MARCHF3 MBNL3 MCCC2 MCF2L2 MDM2 MGAM MIMS2 MMAA MMP9 MPEG1 MPZL1 MRPS27 MRRF MSTO1 MT-CO2 MT-ND4L MTA3 MTARC1 MTFR1L MTRES1 MTRFR MXI1 MYL4 MYO19 MYO5A NAAA NANP NAP1L4 NDST1 NDUFA7 NDUFB9 NDUFV3 NELFCD NFIX NLRP12 NMNAT1 NOM1 NTAN1 NUP50 OPTN OSBPL2 PA2G4 PACSIN2 PADI4 PAICS PAK1 PBX1 PCBD1 PCDH9 PCED1B PDK2 PEDS1 PFKFB2 PFKFB4 PHF20 PHLPP2 PIGU PIM1 PIP4K2A PISD PITHD1 PLAC8 PLCG2 PLEK2 PLPP5 PLXNA2 PNP POLG2 POLR1C POLR1D POLR3A PPIH PPME1 PPP2CB PPP3CC PRKX PRR5L PTPRK QSOX1 RAB2B RAD21 RAD51C RAD51D RAD52 RAF1 RBX1 RCCD1 RCL1 RELL1 RFLNB RFT1 RGCC RGS10 RHBDD1 RHOB RNASE6 RPAIN RPGRIP1 RPIA RUBCNL RUNX2 SAP30L SCN3A SEC14L4 SELENBP1 SEPTIN5 SEPTIN6 SERGEF SERPINB2 SERTAD2 SETD6 SGSM1 SHISAL2A SIAH2 SKAP2 SLAMF1 SLAMF7 SLC14A1 SLC18B1 SLC22A15 SLC25A37 SLC25A38 SLC25A51 SLC2A11 SLC2A9 SLC35A2 SLC4A1 SLC6A9 SLFN12L SMIM24 SNCA SNRPA1 SNX22 SNX3 SNX30 SOCS2 SOX6 SPEF2 SPTLC2 SRPK2 SRSF8 ST13 ST3GAL5 STAG1 STIL STOM STRADB STRBP STX6 SULF2 SULT1A1 SUSD4 SYTL3 TACC1 TAF4B TAL1 TANGO6 TBC1D1 TBC1D22B TEC TESPA1 TFDP2 TFRC TGM2 TLCD4 TM9SF2 TMCC3 TMEM138 TMEM273 TMEM42 TMEM62 TNS1 TOMM6 TPGS2 TPST1 TRAF5 TRIM10 TRIM58 TRMT10B TRMT2B TSC22D3 TSPAN13 TSPAN5 TUBB2A TUBD1 TUBGCP5 TXNDC11 TXNIP UBAP2 UBB UBE2F UBIAD1 UNC119B UROS USE1 USP10 USP12 USP3 USP42 USP48 UST UTP4 VCF2 VNN1 VTI1B WSB2 XCL2 XK YBX1 YBX3 ZBTB16 ZBTB18 ZBTB34 ZDHHC23 ZFAND4 ZFYVE28 ZKSCAN7 ZNF154 ZNF257 ZNF304 ZNF365 ZNF394 ZNF442 ZNF528 ZNF544 ZNF562 ZNF57 ZNF573 ZNF577 ZNF608 ZNF665 ZNF69 ZNF77 ZNF773 ZNF793 ZNF814 ZNF841 ZNF880

Column: 12931_2025_3450_MOESM2_ESM.xlsx-ST8_GS_Phase1_2-ST8_Significant_Genes_p-value_0_05_Identified_in_FEV1_Phase_1_to_Phase_2_Chnage_Analysis
Genes (1402): AACS ABCB1 ABCB10 ABCB4 ABCC4 ABCC6 ABCD2 ABCF3 ABCG2 ABHD13 ABTB3 ACAD9 ACIN1 ACOX1 ACP1 ACP6 ACSL4 ACSL6 ACTR3 ACTR8 ADAM17 ADAM28 ADAM9 ADAMTS5 ADD2 ADGRE3 ADGRG3 ADPGK AFF1 AFF3 AGFG1 AGPAT4 AHSP AIDA AK2 AK3 AK5 AKAP6 ALAS2 ALDH1A1 ALDH2 ALDH5A1 ALG10B ALG6 AMER1 AMIGO1 AMMECR1 AMN1 AMPD2 ANK1 ANKRD22 ANKRD28 ANKRD49 ANKRD9 ANKZF1 ANLN ANP32B ANP32E ANXA4 AOAH AOC2 AP1S1 AP3S1 APBA2 APLP2 APOL6 AREL1 ARF4 ARG1 ARHGAP11A ARHGAP11B ARHGEF12 ARHGEF19 ARHGEF37 ARIH2 ARK2C ARL4A ARL5A ARL5B ARL6 ARL6IP1 ARL6IP5 ARL6IP6 ARL8B ARLN ARMC1 ARMC2 ARPP19 ARV1 ASAP1 ASCC1 ASPM ATAD2 ATAD5 ATG14 ATG16L1 ATG3 ATP6V1C1 ATPAF2 BACE1 BACE2 BACH2 BAG4 BANK1 BARD1 BAZ1B BBOF1 BBS7 BCAP29 BCL2L1 BCL2L2 BDH1 BEND4 BICD2 BIRC2 BIVM BLK BLNK BLOC1S6 BLTP2 BMPR2 BMS1 BNIP3L BPGM BPNT2 BRCA2 BRD8 BRIP1 BRK1 BROX BTBD9 BUB1 BUB1B BUD13 C11orf58 C11orf71 C12orf42 C12orf75 C12orf76 C17orf67 C1GALT1 C1QTNF6 C1orf216 C21orf91 C22orf39 C2orf69 C2orf76 C3AR1 C5AR2 C6orf120 C6orf62 C9orf40 C9orf72 C9orf78 CA1 CA4 CACNA2D3 CAMKK1 CAPN2 CAPZA1 CAPZA2 CASP3 CASP9 CASS4 CBFB CC2D2B CCDC149 CCDC18 CCDC82 CCDC85C CCDC88A CCDC93 CCL3 CCN3 CCNA2 CCNI CCR6 CD164 CD19 CD1D CD200 CD200R1 CD22 CD226 CD274 CD2AP CD300LB CD300LF CD302 CD36 CD40 CD72 CD79A CD79B CD86 CDC27 CDC40 CDC42BPA CDC42BPG CDC42EP3 CDCA7L CDH1 CDK3 CDK5RAP1 CDK6 CDK8 CDKL1 CEBPZOS CEMIP2 CENPE CENPF CENPI CENPV CEP162 CERK CFAP54 CGGBP1 CGRRF1 CHD6 CHI3L2 CHMP2B CHMP5 CHMP7 CHPT1 CIDEB CILK1 CISD2 CISH CLC CLCF1 CLCN4 CLDND1 CLEC17A CLEC2B CLIC2 CLIC4 CLK2 CMAS CMPK1 CMPK2 CNIH4 COA6 COG2 COG4 COG8 COL4A3 COL4A4 COPS2 COQ10A COQ2 COQ8A COX19 COX7A2L CPEB3 CPSF6 CPVL CR2 CREG1 CRLS1 CROT CRTAM CRTAP CRY2 CSGALNACT2 CSNK1G3 CTNNAL1 CUL2 CX3CR1 CXCR5 CXCR6 CXXC5 CYB561A3 CYP51A1 CYREN CYSLTR1 CYTH3 DACH1 DBNL DBP DCAF10 DCAF12 DCAF4 DCK DCLRE1A DCTD DCTN4 DCUN1D1 DCUN1D2 DCUN1D5 DDX23 DDX27 DDX28 DDX31 DDX55 DDX60 DENND11 DENND1B DENND4A DFFB DHCR24 DHFR DHRS3 DHRS7B DHRS9 DHX29 DIPK2A DMAC2L DMTN DNA2 DNAJA3 DNAJA4 DNAJB14 DNAJB4 DNAJC11 DNAJC25-GNG10 DNAJC30 DNAJC6 DNMBP DNPEP DONSON DPH1 DPH3 DPH7 DPY19L1 DPY19L4 DRAM1 DRG2 DSC2 DTL DTX1 DTX4 DUSP14 DUSP22 DUSP5 DYRK3 DZIP3 E2F1 EARS2 EBF1 ECI2 ECT2 EDAR EFL1 EGLN1 EID1 EIF1B EIF2AK2 EIF2B5 EIF3J EIF3L EIF4A3 EIF4E3 ELL2 ELMOD2 ELOA ELOC ELOVL6 EMB EMG1 EML4 EML6 EMP1 ENPP4 EPB42 EPHB4 EPPK1 EPS15 EPS8 EPSTI1 ERCC3 ERGIC1 ERI1 ERLEC1 ERP29 ETAA1 ETFBKMT ETFRF1 ETNK1 ETV7 EVI2A EXD2 EXOC5 EXOC6 EXOSC2 EXOSC7 EXT1 EXT2 EXTL3 EZH2 F11R FAAP24 FAF2 FAM107B FAM117A FAM120C FAM131A FAM185A FAM199X FAM20B FAM241A FAM43A FAM8A1 FANCB FANCD2 FANCE FANCI FANCM FAR1 FAR2 FAS FBLN7 FBXO30 FBXO42 FCGR1A FCMR FCRL1 FCRL2 FCRLA FECH FEM1C FERRY3 FGFR1OP2 FHIP2A FHL2 FKBP1B FKBP9 FKBPL FMO5 FNBP1L FOXN2 FOXO3 FPGT FPR1 FRMD3 FRRS1 FRS2 FSD1L FYB1 FYN FZD2 FZD5 G2E3 GABARAPL2 GALNT4 GAR1 GARNL3 GAS2L3 GATA1 GBP1 GBP2 GBP5 GCC1 GCLC GCLM GCNT2 GCSAML GDF7 GET1 GFUS GGA2 GID4 GIMAP2 GLOD4 GLRX5 GLS GLYR1 GM2A GMCL1 GMFB GMNN GMPR GNA13 GNB4 GNG10 GNG5 GNG7 GOLGA8N GOLPH3L GOLT1B GPA33 GPAT3 GPCPD1 GPR15 GPR155 GPR157 GPR171 GPR174 GPRASP1 GRAP GRAPL GRPEL1 GSKIP GSPT1 GSTZ1 GTF2A1 GTF2H2C GTF2IRD2B GUSB GXYLT1 GYPA GYPB GYPE H2AC4 HAUS6 HCFC2 HDAC1 HDGFL3 HEBP1 HEBP2 HECA HELLS HEPACAM2 HERC5 HERPUD1 HEXA HEXIM1 HHAT HIGD1A HINT3 HIP1R HIPK3 HLA-DMA HLA-DMB HLA-DOA HLA-DOB HLA-DPB1 HLA-DQA2 HLA-DQB2 HLA-DRA HLA-DRB5 HMBS HMCES HMGCS1 HMGXB3 HNRNPH3 HNRNPL HOOK3 HPGD HRH4 HYCC1 HYCC2 HYLS1 ID2 ID3 IFI27 IFI44 IFI44L IFIT1 IFIT1B IFIT3 IFIT5 IFT52 IGF2BP2 IKZF2 IKZF5 IL16 IL32 IL6R ILF3 IMMP1L IMP3 IMPG2 ING5 INO80 INSIG2 IP6K2 IPMK IPPK IRF8 ISCA1 ISCU ITGA4 ITM2A ITPR1 JADE3 JAG1 JAK2 JAML JAZF1 JCHAIN JDP2 JMJD6 JOSD1 JPT2 KANK2 KANSL1L KAT14 KAT2B KAT7 KAT8 KCNH8 KCTD7 KCTD9 KDM2B KDM4A KDM7A KDM8 KIAA0513 KIAA1586 KIF11 KIF14 KIF15 KIF18A KIF2A KLF3 KLF5 KLF6 KLHDC2 KLHL18 KLHL22 KLHL28 KLHL36 KLRC3 KNL1 KNTC1 KPNA3 KRAS KRT1 L3MBTL2 LAMA2 LAMC1 LANCL1 LANCL3 LARGE1 LARP4 LARS2 LAS1L LAT2 LBHD1 LDHA LDLR LEPR LGALS12 LHFPL2 LILRA4 LIN7C LIPA LMAN2L LMBRD2 LMO2 LNPK LNX2 LOC128125822 LONP2 LONRF3 LPAR6 LPCAT1 LPIN2 LRG1 LRIG1 LRR1 LRRC27 LRRC37A LRRC40 LRRC42 LRRC58 LRRC70 LRRC8C LTB4R LTB4R2 LTK LY96 LYPLAL1 LYSMD2 LYSMD3 MACIR MAN1C1 MAP1LC3B MAP2K1 MAP3K4 MAP3K9 MAP4K5 MAPK6 MAPKAP1 MAPKAPK5 MARCHF8 MARCHF9 MASTL MAT2B MBIP MBNL1 MBNL3 MBOAT2 MBTPS1 MCAT MCCC1 MCU MDFIC MDM2 MED20 MED22 MED9 METTL9 MFHAS1 MFSD2A MFSD2B MGAT5 MGMT MGST1 MIER1 MIMS2 MINDY3 MINPP1 MIPEP MKI67 MKRN1 MLEC MLYCD MMAA MMGT1 MMS22L MOAP1 MOB1A MOB1B MOB3B MOB4 MOSPD1 MPC2 MPLKIP MREG MRPL42 MRPS25 MS4A3 MS4A4A MSANTD2 MSMO1 MSTO1 MT2A MTA2 MTERF4 MTHFD2 MTHFSD MTMR2 MTPN MXI1 MYBL2 MYCL MYEF2 MYNN MYO6 MYO7B MYOF MZT1 N4BP3 NAA30 NAB1 NAB2 NADK2 NAIF1 NAPG NBEA NBN NCAM1 NCAPD3 NCAPG NCAPH NCKAP1 NCOA4 NDFIP2 NDUFV3 NEDD4L NEIL1 NEIL3 NELFCD NELL2 NETO2 NEU3 NFIA NFKB1 NFXL1 NIBAN3 NIPSNAP3A NME8 NMI NMNAT1 NMT1 NOL9 NOM1 NOP9 NPIPA9 NR3C2 NRAS NRF1 NSL1 NSUN3 NSUN7 NT5C3A NT5E NTAN1 NUDCD2 NUDT21 NUDT4 NUP85 NUSAP1 NXT2 ODF2 OPA3 OPTN OSBP OSBPL10 OSGIN2 OSTM1 P2RX5 PABIR2 PABPN1 PACC1 PACSIN2 PAIP2B PAN2 PAQR7 PARP14 PARP9 PARPBP PARVG PATL2 PATZ1 PAX5 PBX1 PCGF5 PCMTD1 PCMTD2 PCNP PCYOX1L PDCD10 PDCD11 PDE4DIP PDGFC PDGFRB PDIK1L PGAP1 PGBD2 PGM1 PGM2L1 PGPEP1 PHC1 PHKA2 PHLDA1 PHTF2 PI4K2B PIGC PIGF PIGL PIK3CA PIK3IP1 PIP4K2A PIP4K2B PIP5K1B PJA1 PLAUR PLCG2 PLEKHG1 PLEKHO1 PLK4 PLPP5 PMAIP1 PMEPA1 PNP POC1B POGK POGLUT3 POLI POLK POLQ POLR1C POLR1D POLR2C POLR3E POLR3H POU2AF1 POU6F1 PPIH PPIP5K2 PPM1A PPM1H PPP1CB PPP1R12B PPP1R13B PPP1R16B PPP2R5E PPP3CB PPP3R1 PPP4R2 PPP4R3B PRDM1 PRDM11 PRDM15 PRDX4 PRKACB PRKN PRPF3 PSAT1 PSMD12 PSME4 PSPN PSTPIP2 PTDSS1 PTEN PTGER2 PTGES3 PTPN13 PTPN4 PTPRA PTPRE PTPRO PTTG1 PUS1 PUS7L QARS1 QTGAL QTRT2 RAB10 RAB11A RAB11FIP4 RAB18 RAB1A RAB27A RAB2A RAB2B RAB33B RAB4A RAB6A RAB8B RAD17 RAE1 RALA RAP1A RAP1B RAP2A RAP2C RAPH1 RASGRF2 RASGRP1 RASSF2 RASSF4 RBBP8 RBFA RBM15 RBM15B RBM19 RBM23 RBM26 RBM4 RBM43 RBM44 RBM4B RBMS1 RBX1 RC3H2 RCBTB1 RCC1L RCC2 RCHY1 RCL1 RCSD1 RDX REEP3 REST REXO2 RFX5 RFX7 RGS18 RGS9 RHAG RHOBTB2 RIC3 RICTOR RIGI RIOK3 RIOX1 RIPOR3 RLF RLIG1 RMI1 RNF11 RNF114 RNF130 RNF138 RNF14 RNF19A RNF216 RNF217 RNF220 RNF41 RNFT1 RO60 ROCK1 RORC RPE RPIA RPS10-NUDT3 RPUSD4 RRAGD RRM2 RRP8 RSAD1 RSAD2 RTCB RTKN2 RTN1 RTN4 RUBCNL S1PR3 SAE1 SAFB SAFB2 SAMD9 SAMD9L SAMTOR SANBR SAP30BP SAR1B SART3 SASS6 SCAMP1 SCART1 SCD SCLY SCOC SCPEP1 SCRN3 SCYL2 SDHA SDR39U1 SEC24A SEC62 SEL1L3 SEMA4F SENP3 SEPSECS SERPING1 SERPINI1 SESN3 SFMBT1 SFR1 SFSWAP SFXN1 SFXN5 SGO2 SGTB SH3BGRL SH3GLB1 SH3RF3 SHOC2 SHPK SIAH2 SIDT1 SIGLEC7 SKA2 SKA3 SLA SLAMF7 SLC10A7 SLC14A1 SLC15A3 SLC16A1 SLC16A6 SLC18B1 SLC1A4 SLC25A15 SLC25A24 SLC25A36 SLC25A37 SLC29A1 SLC2A9 SLC30A1 SLC30A6 SLC30A7 SLC46A3 SLC4A1 SLC4A10 SLC4A1AP SLC7A7 SLC8B1 SLC9A7 SLCO4C1 SLF1 SLFN14 SLFN5 SLITRK4 SLK SMAD1 SMC4 SMCR8 SMIM5 SMIM7 SMPD2 SNAPC1 SNCA SNTB1 SNX22 SNX24 SNX3 SNX33 SNX4 SNX6 SOCS2 SOCS4 SOCS5 SOCS7 SOS1 SPAG16 SPAST SPATA33 SPECC1L SPG7 SPIB SPIDR SPOCK2 SPPL2A SPRED1 SPRTN SPTA1 SPTB SPTBN1 SPTY2D1 SQLE SREK1IP1 SRGAP3 SRP9 SSX2IP ST3GAL6 ST6GAL1 ST7 ST8SIA6 STAG3 STARD4 STAT1 STIP1 STK17B STMP1 STOM STRADB STRAP STRIP1 STRN3 STYK1 STYX SUB1 SUCNR1 SUCO SULT1B1 SUMF1 SUMO1 SUZ12 SVBP SWT1 SYS1 TAB2 TAB3 TAF13 TAF9B TAGAP TAL1 TAMALIN TANK TARS3 TASOR TBC1D15 TBC1D31 TBC1D8 TBC1D9 TBCEL TBK1 TBL1XR1 TBPL1 TBXAS1 TCF7L2 TCL1A TDG TDRD7 TENM1 TENT2 TENT5C TFDP1 TFRC TGFBI TGFBR1 TGIF2 THAP1 THAP5 THBD THOC5 THOC7 TIAL1 TIFA TIFAB TIMELESS TIMM22 TIPRL TLR2 TM9SF3 TMCC2 TMED5 TMED7 TMEM107 TMEM123 TMEM14B TMEM165 TMEM167A TMEM245 TMEM272 TMEM41B TMEM42 TMEM9B TMOD1 TMSB15B TMX1 TMX3 TNFRSF10C TNFRSF13C TNS1 TOB1 TOE1 TOP1MT TOP2A TOX TP53BP1 TPGS2 TPPP3 TPX2 TRAM1 TRAPPC10 TRAPPC6B TRIM22 TRIM35 TRIM39 TRIM58 TRIM59 TRIM68 TRIM69 TRIQK TRIT1 TRMO TRMT10A TRMT1L TRMT44 TRMT5 TRPC4AP TSLIG3A TSNAX TSPAN2 TSPAN3 TSPAN5 TSPYL2 TTC28 TTC33 TTC9C TTI1 TUFT1 TULP3 TWF1 TXNDC16 UBASH3A UBASH3B UBE2A UBE2B UBE2D1 UBE2D3 UBE2E2 UBE2E3 UBE2F UBE2I UBE2J1 UBE2K UBE2Q1 UBE2W UBIAD1 UBLCP1 UBN1 UBQLN1 UBXN10 UCK2 UGP2 UGT8 UHMK1 UNC119B USP1 USP11 USP12 USP14 USP15 USP18 USP49 UST UTP23 VAMP1 VAMP4 VAMP7 VAV1 VBP1 VCF1 VCF2 VCPIP1 VIPR1 VMA12 VMA21 VMAC VMP1 VPS11 VPS13A VPS26A VPS29 VPS36 VPS37A VPS54 VSIG10 VTI1B WAC WASL WDHD1 WDR20 WDR26 WDR35 WDR4 WDR44 WDR46 WDR5 WDR55 WDR74 WDR76 WDR82 WNT7A WSB1 WSB2 XAF1 XK XPNPEP1 XPO1 XPO7 XRN1 XXYLT1 YARS2 YES1 YIPF6 YOD1 YWHAQ ZBED5 ZBTB16 ZBTB3 ZBTB33 ZBTB39 ZBTB40 ZBTB5 ZCCHC18 ZCCHC24 ZCRB1 ZCWPW1 ZDHHC17 ZDHHC2 ZDHHC20 ZDHHC7 ZEB2 ZFAND4 ZFAND5 ZFAND6 ZFP69B ZHX3 ZMAT3 ZMPSTE24 ZMYM1 ZMYM5 ZNF148 ZNF202 ZNF250 ZNF254 ZNF260 ZNF263 ZNF267 ZNF280B ZNF292 ZNF317 ZNF329 ZNF331 ZNF337 ZNF343 ZNF37A ZNF419 ZNF439 ZNF518A ZNF532 ZNF552 ZNF589 ZNF654 ZNF689 ZNF709 ZNF714 ZNF738 ZNF740 ZNF784 ZNF785 ZNF852 ZNG1B ZNG1C ZNG1E ZNG1F ZNRF2 ZPR1 ZRANB2 ZSCAN25 ZUP1 ZWILCH ZWINT
